Paper: PMC11487196
Source: Rummagene, which extracts columns of genes from supplementary tables. Genes are given as human symbols even where the study used another organism, and not in the table's order.

Column: fimmu-15-1397727.nxml-Table_1-Gene
Genes (6): CD86 GAPDH IL10 IL4 IL6 MRC1
